Gene lists read by software from the paper's tables and supplementary files (Rummagene). Names were converted to human gene symbols, whatever the organism studied; row order is not kept.

Genes (7): BARD1, BRIP1, HOXB13, MUTYH, RAD51C, RECQL4, XPC
Column: mmc15.docx-0-Gene
Caption: Supplementary Table S5

Paper: PMC7784666
